Source: Rummagene, which extracts columns of genes from supplementary tables. Genes are given as human symbols even where the study used another organism, and not in the table's order.

Genes (890): A1CF AAR2 AARS2 ABT1 ACIN1 ADAD1 ADAD2 ADAR ADARB1 ADARB2 ADAT1 ADAT2 ADAT3 AGO1 AGO2 AGO3 AGO4 AHCYL1 AHNAK AHNAK2 AICDA AKAP17A AKAP8L ALKBH1 ALKBH5 ALKBH8 ALYREF ANKRD16 APOBEC1 APOBEC2 APOBEC4 APP AQR ARB2A ARL6IP4 ATXN1 AURKAIP1 BARD1 BCAS2 BCDIN3D BICD1 BMP4 BMS1 BOP1 BRDT BUD13 BUD31 BYSL C1D C1QBP C9orf78 CACTIN CASC3 CCAR1 CCAR2 CCNB1 CCNH CCNL1 CCNT1 CD2BP2 CDC40 CDC5L CDC73 CDK11A CDK11B CDK12 CDK13 CDK5RAP1 CDK7 CDK9 CDKAL1 CELF1 CELF2 CELF3 CELF4 CELF5 CELF6 CHD7 CHERP CHTOP CIRBP CIRSR CLASRP CLK1 CLK2 CLK3 CLK4 CLNS1A CLP1 CMTR1 CMTR2 CNOT6L COIL CPEB1 CPEB3 CPSF1 CPSF2 CPSF3 CPSF4 CPSF4L CPSF6 CPSF7 CRNKL1 CSDC2 CSTF1 CSTF2 CSTF2T CSTF3 CT45A1 CT45A10 CT45A3 CT45A5 CT45A9 CTNNBL1 CTR9 CTU1 CTU2 CWC15 CWC22 CWC25 CWC27 CWF19L1 CWF19L2 DAZAP1 DBR1 DCAF13 DCPS DDX1 DDX10 DDX17 DDX18 DDX20 DDX21 DDX23 DDX27 DDX39A DDX39B DDX41 DDX42 DDX46 DDX47 DDX49 DDX5 DDX51 DDX52 DDX54 DDX56 DEDD2 DGCR8 DHX15 DHX16 DHX35 DHX36 DHX37 DHX38 DHX8 DHX9 DICER1 DIMT1 DIS3 DKC1 DNAJC8 DPH3 DROSHA DTWD1 DTWD2 DUS1L DUS2 DUS3L DUS4L DUSP11 DYRK1A EBNA1BP2 ECD EFTUD2 EGFR EIF4A3 EIF6 ELAC1 ELAC2 ELAVL1 ELAVL2 ELAVL4 ELP2 ELP3 ELP4 ELP5 ELP6 EMG1 ERCC2 ERCC3 ERI1 ERI2 ERI3 ERN1 ERN2 ESF1 ESR1 ESRP1 ESRP2 EXOSC1 EXOSC10 EXOSC2 EXOSC3 EXOSC4 EXOSC5 EXOSC6 EXOSC7 EXOSC8 EXOSC9 FARS2 FASTK FASTKD4 FASTKD5 FBL FBLL1 FCF1 FDXACB1 FIP1L1 FMR1 FRG1 FTSJ1 FTSJ3 FUS FXR1 FXR2 GAR1 GCFC2 GEMIN2 GEMIN4 GEMIN5 GEMIN6 GEMIN7 GEMIN8 GPATCH1 GPKOW GRSF1 GTF2F1 GTF2F2 GTF2H1 GTF2H2 GTF2H3 GTF2H4 GTF2H5 GTPBP3 GTPBP4 HABP4 HEATR1 HELB HELQ HENMT1 HMX2 HNRNPA0 HNRNPA1 HNRNPA1L2 HNRNPA2B1 HNRNPA3 HNRNPC HNRNPD HNRNPF HNRNPH1 HNRNPH2 HNRNPH3 HNRNPK HNRNPL HNRNPLL HNRNPM HNRNPR HNRNPU HNRNPUL1 HSD17B10 HSF1 HSPA1A HSPA8 HTATSF1 IK IL6 IMP3 IMP4 INTS1 INTS10 INTS12 INTS2 INTS3 INTS4 INTS5 INTS6 INTS7 INTS8 INTS9 ISG20 ISG20L2 ISY1 IVNS1ABP IWS1 JMJD6 KAT2B KDM1A KHDRBS1 KHDRBS2 KHDRBS3 KHSRP KIN KRI1 KRR1 KTI12 LAGE3 LARP6 LARP7 LAS1L LCMT2 LEO1 LGALS3 LIN28A LIN28B LSM1 LSM10 LSM11 LSM2 LSM3 LSM4 LSM5 LSM6 LSM7 LSM8 LUC7L LUC7L2 LUC7L3 LYAR M1AP MAGOH MAGOHB MAK16 MAP2K1 MAP2K2 MBNL1 MBNL2 MBNL3 MDN1 METTL1 METTL14 METTL15 METTL16 METTL25B METTL2A METTL2B METTL3 METTL4 METTL5 METTL6 METTL8 MFAP1 MNAT1 MOCS3 MPHOSPH10 MPHOSPH6 MRM1 MRPL1 MRPL44 MRPS11 MRTO4 MTERF4 MTFMT MTO1 MTPAP MYCN MYOD1 NAF1 NAT10 NCBP1 NCBP2 NCBP2L NCOR1 NCOR2 NELFE NGDN NHP2 NIFK NOB1 NOC4L NOL10 NOL11 NOL3 NOL6 NOL8 NOL9 NOLC1 NONO NOP10 NOP14 NOP2 NOP56 NOP58 NOP9 NOVA1 NOVA2 NPM3 NSA2 NSRP1 NSUN2 NSUN3 NSUN4 NSUN5 NSUN6 NUCLEOLIN NUDT16 NUDT21 NUFIP1 NUP98 NVL OSGEP OSGEPL1 PA2G4 PABPC1 PABPC1L PABPC4 PABPN1 PAF1 PAN2 PAN3 PAPOLA PAPOLB PAPOLG PARN PCBP1 PCBP2 PCBP4 PCF11 PDCD11 PDCD7 PDE12 PELP1 PES1 PHF5A PHRF1 PIH1D1 PIH1D2 PIK3R1 PIN4 PIWIL2 PLRG1 PNN PNPT1 POLDIP3 POLR2A POLR2B POLR2C POLR2D POLR2E POLR2F POLR2G POLR2H POLR2I POLR2J POLR2K POLR2L POLR3K POP1 POP4 POP5 POP7 PPARGC1A PPIE PPIG PPIH PPIL1 PPIL3 PPP1R8 PPP1R9B PPP2CA PPP2R1A PPP3CA PPP4R2 PPWD1 PQBP1 PRCC PRDX6 PRKACA PRKDC PRKRA PRKRIP1 PRMT5 PRMT7 PRMT9 PRP4K PRPF18 PRPF19 PRPF3 PRPF31 PRPF38A PRPF38B PRPF39 PRPF4 PRPF40A PRPF40B PRPF6 PRPF8 PRX PSIP1 PSPC1 PTBP1 PTBP2 PTBP3 PTCD1 PTCD2 PUF60 PUM1 PUM2 PUS1 PUS10 PUS3 PUS7 PUSL1 PWP2 QKI QNG1 QTRT1 RALY RAVER1 RAVER2 RBBP6 RBFA RBFOX1 RBFOX2 RBFOX3 RBM10 RBM11 RBM12 RBM12B RBM15 RBM15B RBM17 RBM19 RBM20 RBM22 RBM23 RBM24 RBM25 RBM26 RBM27 RBM28 RBM3 RBM38 RBM39 RBM4 RBM41 RBM42 RBM4B RBM5 RBM6 RBM7 RBM8A RBMS1 RBMS2 RBMX RBMX2 RBMXL1 RBMXL2 RBMXL3 RBMY1A1 RBMY1E RBMY1F RBMY1J RBPMS RCL1 REST REXO4 RIOK1 RIOK2 RIOK3 RIPK1 RNASEL RNF113A RNF113B RNF20 RNF40 RNGTT RNMT RNPC3 RNPS1 RP9 RPF1 RPF2 RPL10A RPL11 RPL14 RPL26 RPL27 RPL35 RPL35A RPL5 RPL7 RPL7A RPL7L1 RPP14 RPP21 RPP25 RPP25L RPP30 RPP38 RPP40 RPRD1A RPRD1B RPRD2 RPS13 RPS14 RPS15 RPS16 RPS17 RPS19 RPS2 RPS21 RPS24 RPS26 RPS27 RPS28 RPS6 RPS7 RPS8 RPS9 RPUSD1 RPUSD2 RPUSD3 RPUSD4 RRAGC RRP1 RRP12 RRP15 RRP1B RRP36 RRP7A RRP8 RRP9 RRS1 RSL1D1 RSRC1 RTCA RTCB SAFB SAFB2 SAGE1 SAP18 SARNP SART1 SART3 SBDS SCAF1 SCAF11 SCAF4 SCAF8 SCNM1 SENP3 SETX SF1 SF3A1 SF3A2 SF3A3 SF3B1 SF3B2 SF3B3 SF3B4 SF3B5 SF3B6 SFPQ SFSWAP SHQ1 SIRT7 SLBP SLC38A2 SLC39A5 SLTM SLU7 SLX9 SMAD1 SMAD2 SMAD3 SMN1 SMN2 SMNDC1 SMU1 SNIP1 SNRNP200 SNRNP25 SNRNP27 SNRNP35 SNRNP40 SNRNP48 SNRNP70 SNRPA SNRPA1 SNRPB SNRPB2 SNRPC SNRPD1 SNRPD2 SNRPD3 SNRPE SNRPF SNRPG SNRPN SNUPN SNW1 SON SPEN SREK1 SREK1IP1 SRFBP1 SRPK1 SRPK2 SRPK3 SRRM1 SRRM2 SRRM4 SRRT SRSF1 SRSF10 SRSF11 SRSF12 SRSF2 SRSF3 SRSF4 SRSF5 SRSF6 SRSF7 SRSF8 SRSF9 SSB SSU72 STAT3 STH STRAP SUGP1 SUGP2 SUPT4H1 SUPT5H SUPT6H SUPV3L1 SUV39H1 SYF2 SYMPK SYNCRIP TAF15 TARBP1 TARBP2 TARDBP TBL3 TCERG1 TERT TEX10 TFB1M TFB2M TFIP11 TGFB1 TGS1 THADA THG1L THOC1 THOC2 THOC3 THOC5 THOC6 THOC7 THRAP3 THUMPD1 THUMPD2 THUMPD3 TIA1 TMBIM6 TMTC1 TNF TOE1 TP53 TP53RK TPRKB TRA2A TRA2B TRDMT1 TRIM71 TRIT1 TRMT1 TRMT10A TRMT10B TRMT10C TRMT11 TRMT112 TRMT13 TRMT1L TRMT2A TRMT2B TRMT44 TRMT5 TRMT6 TRMT61A TRMT61B TRMU TRNT1 TRPT1 TRUB1 TRUB2 TSEN15 TSEN2 TSEN34 TSEN54 TSLIG1 TSLIG2 TSLIG3B TSN TSNAX TSR1 TSR2 TSR3 TTF2 TUT1 TXNL4A TXNL4B TYW1 TYW1B TYW2 TYW3 TYW5 U2AF1 U2AF1L4 U2AF2 U2SURP UBL5 UPF3B URB1 URM1 USB1 USP36 USP39 USP4 USP49 UTP14A UTP14C UTP15 UTP18 UTP20 UTP23 UTP3 UTP6 WBP11 WBP4 WDR12 WDR18 WDR3 WDR33 WDR36 WDR4 WDR43 WDR46 WDR55 WDR74 WDR75 WDR77 WDR83 WT1 WTAP XAB2 XRN2 YBEY YBX1 YJU2B YTHDC1 ZBTB7A ZC3H10 ZC3H11A ZC3H12A ZC3H13 ZC3H14 ZC3H3 ZC3H7A ZC3H7B ZCCHC4 ZCCHC8 ZCRB1 ZFC3H1 ZFP36L1 ZMAT2 ZMAT5 ZMPSTE24 ZNF326 ZNF473 ZNF638 ZNF830 ZNHIT3 ZNHIT6 ZPR1 ZRANB2 ZRSR2
Column: pone.0279018.s004.xlsx-Sheet1-Supplementary_Table_1_RNA_processing_gene
Caption: We evaluated the prognostic effects of 907 RPGs collected from the Molecular Signatures Database (**S1 Table**)  RNA processing gene.(XLSX)  Click here for additional data file

Genes (65): ALYREF BUB3 C1QBP CIRBP CLK1 CLK4 CWC27 DDX19B DDX21 DDX23 DHX40 EIF2S2 EIF4A3 FUBP3 GPATCH3 HNRNPA0 HNRNPA2B1 HNRNPAB HNRNPC HNRNPD HNRNPF HNRNPK HNRNPL HNRNPM HNRNPR HNRNPU HSPA1A HSPA1B IGF2BP3 INTS1 INTS6L INTS7 KHDRBS1 LSM5 NCBP1 NRIP2 PABPC1 PHF5A PPM1G PRPF4 PTBP1 RBM27 RBM39 RBM42 RBM5 RNF113A RNPC3 SMNDC1 SNRPA SNRPA1 SNRPD2 SNRPE SNRPN SNW1 SRPK1 SRSF1 SRSF9 SSB SYNCRIP TNPO1 TRIM24 U2SURP WBP11 WDR83 YJU2B
Column: pone.0279018.s005.xlsx-Sheet1-Supplementary_Table_2_Univariate_Cox_regression_analyses_of_RNA_splicing_factors
Caption: expressed in tumor tissues, especially in advanced tumor tissues (Fig 2A and 2B and **S2 Table**)  Univariate Cox regression analyses of RNA splicing factors.(XLSX)  Click here for additional data file

Paper: PMC10335703
